Paper: PMC13539262
Gene lists read by software from the paper's tables and supplementary files (Rummagene). Names were converted to human gene symbols, whatever the organism studied; row order is not kept.

Column: mmc1.docx-0-Genes
Genes (6): IL6, NFE2L2, HMOX1, GAPDH, NFKB2, KEAP1
